Paper: PMC10925242
Source: Rummagene, which extracts columns of genes from supplementary tables. Genes are given as human symbols even where the study used another organism, and not in the table's order.

Column: media-1.pdf-1-Marker
Genes (23): CD24, PTPRC, CD274, CD80, LYVE1, CD226, SIGLEC1, FCGR1A, MARCO, CCR2, TIMD4, XCR1, CD19, CD163, ITGAE, CD86, CX3CR1, GATA6, CD8A, BST2, ICAM2, CD4, MRC1
